Source: Rummagene, which extracts columns of genes from supplementary tables. Genes are given as human symbols even where the study used another organism, and not in the table's order.

Genes (9): EGFR, CXCL12, CD40, TNFRSF9, NFKB1, VEGFA, SELE, FOLH1, MUC1
Column: 12951_2023_Article_1884.nxml--Target
Caption: enrichment (SELEX) approach including 5 steps of binding, partitioning, washing, amplification, and conditioning [101, 10**2**]  A sample of aptamers used in the diagnosis of different types of cancers [105–108]MUC1Alpha fetoproteinHER2/HER3E-selectinEGFRCXCL12EpCAMVEGFCD137PSMANF-kBNucleolinPeriostinPDGF-BCD40

Paper: PMC10131368
